Paper: PMC10879171
Gene lists read by software from the paper's tables and supplementary files (Rummagene). Names were converted to human gene symbols, whatever the organism studied; row order is not kept.

Column: 41598_2024_54801_MOESM4_ESM.xlsx-Primers_for_RT-PCR-Gene
Genes (12): AKT1, AKT3, MAP2K1, MAP2K2, MAP2K3, MAP2K7, MAPK1, PDGFA, PDGFB, PDGFC, PDGFD, PIK3CA
